Paper: PMC8125593
Gene lists read by software from the paper's tables and supplementary files (Rummagene). Names were converted to human gene symbols, whatever the organism studied; row order is not kept.

Column: molecules-26-02674.nxml--Biomarker
Caption: been discovered from various biological sources using methods such as proteomics, lipidomics, and genomics (**Table 1**)  FDA-approved ovarian cancer biomarkers and biomarker candidatesFDA-approved biomarkersCancerSEEKCA125HE4OVA1OveraROMABiomarker candidatesAPCCDKN2A (p16)EGFRNID2p14/ARFSMA4Cramer 5 marker panel9 microsatellitesACKR3ACTR3ADAM12AFPAGRNAKT1AMBPAMY2AANXA2APCSAPOA1APOBAPOC4ARID1AATP6AP2B2MBCAMBLVRBBRAFBRCA1BRCA2C3CA15-3CA19-9CA72-4CADM1CBLCCCDC102BCCL11CD248CD59CDCP1CEACAM5CHI3L1CKMCPA4CRIP1CRIP2CRTAC1CST6CTCFLCTGFCTNNB1CXCL8DAG1DAPL1DEFB1DKK3DSC2DSG2ECM1EFEMP1EFR3AEGFL6EMILIN2EPB41L3EPCAMEPSTI1ERBB2ESM1FAM83HFASFBLN1FBXW7FGFR2FGFR4FJX1FNDC3AFOLH1BFOLR1FSHFSTL1FZD10GDF15GFPT1GH1GLOD4GM2AGPM6BGPR158GPR39GPR65GRNH2AFJH2AFVHAMPHAPLN1HIST1H2AAHMGB1HOXA9HSPG2HTRA1ICAM1IDH1IFI27IGF2IGFBP1IGFBP2IGFBP3IGFBP4IGF-IIIL10IL2RAIL6IL6RITIH4KCPKLHL14KLK6KLK8KRASKRT19KRT8LAMA5LAMB2LAPTM4BLEPLGALS3BPLHBLPAR3LRG1LRRC47LTBP1LTBP2LY6G6CLZTS1MAPK1MIFMLH1MMP2MMP3MMP7MMP9MPOMPPED2MPZL2MSH2MSLNMXRA5NID1NMUNPC2NRASNUCB1OLFML2BOsteopontinOVGP1P2RY14PCDH17PCOLCEPCSK9PEBP1PFASPGGHGPI3PIK3CAPIK3R1PLECPLTPPLXNB1PNPPOLEPOLQPOSTNPPBPPPP2R1APRDX6PRLPRMT1PROS1PSAPPTENPTH2RPTK7PTPRSQSOX1RMND5ARNF43SCGB2A1SCNN1ASDC1SEC23BSECTM1SELENBP1SERPINA6SERPINE1SLAMF8SLC11A1SLC30A6SLPISMRPSOD3SPINT2SPON1SPON2SPP2ST13ST14TAGLN2TFTNFTNFAIP1TNFAIP6TNFRSF1ATNFRSF1BTNFRSF21TNFRSF6BTP53TransthyretinTSHBTSSK4VCAM1VCANVTA1VTCN1VWFWNT10AWWC1
Genes (216): NRAS IDH1 NPC2 MLH1 CDCP1 GH1 GLOD4 HOXA9 BRD2 MIF ANXA2 CEACAM5 SMN1 ITIH4 ST14 GFPT1 BLVRB APOB SPP2 BRAF C3 SPON2 MAPK1 AFP SPINT2 TNFAIP6 MUC16 TF IL10 CTNNB1 PLXNB1 SLAMF8 LAMA5 TP53 SECTM1 PPBP PSAP GDF15 FJX1 PLEC ERBB2 PROS1 HTRA1 CST6 PLTP DSC2 FNDC3A KLHL14 LAPTM4B EMILIN2 VCAN CD59 CKM PRL H2AZ2 GPR158 SELENBP1 TAGLN2 DAG1 ACKR3 LPAR3 VTCN1 SLC11A1 BRCA1 FAS AGRN CRIP1 FBLN1 LTBP2 APCS MMP7 APOA1 LRG1 MMP2 H2AJ PRDX6 KCP ACTR3 SLPI SDC1 EPB41L3 PTPRS WNT10A EPCAM KRAS SLC30A6 LTBP1 MSLN PCDH17 POLQ MPO ARID1A PRMT1 KRT19 AMY2A TNF PNP IGFBP2 FZD10 FBXW7 IGFBP1 IL6 TNFRSF21 CPA4 TNFAIP1 LAMB2 OVGP1 GPR39 POSTN APOC4 IGFBP4 CTCFL PIK3R1 EPSTI1 GRN SACK1H LGALS3BP EFR3A LRRC47 CADM1 RMND5A EFEMP1 PTEN MXRA5 PI3 PIK3CA OLFML2B PCOLCE BRCA2 SPON1 PEBP1 KLK8 POLE B2M P2RY14 HAMP DKK3 IL2RA HMGB1 PCSK9 LZTS1 TNFRSF1B GPM6B MPZL2 APC LY6G6C FOLR1 CCDC102B DAPL1 GM2A BCAM ESM1 NUCB1 TNFRSF6B MPPED2 QSOX1 AMBP LHB CD248 CXCL8 TNFRSF1A HSPG2 AKT1 VTA1 EGFR IGF2 SERPINE1 NMU HAPLN1 KRT8 TSHB WFDC2 SCGB2A1 DSG2 ATP6AP2 FGFR4 IL6R ICAM1 H2AC1 KLK6 FGFR2 SOD3 VCAM1 EGFL6 CHI3L1 CCN2 WWC1 SEC23B PGGHG MMP9 ECM1 NID2 CBLC GPR65 SCNN1A DEFB1 MMP3 RNF43 CRTAC1 MSH2 NID1 IGFBP3 PTK7 ST13 FSTL1 CRIP2 PPP2R1A SERPINA6 CCL11 VWF TSSK4 PTH2R PFAS IFI27 LEP ADAM12
